Paper: PMC10904200
Gene lists read by software from the paper's tables and supplementary files (Rummagene). Names were converted to human gene symbols, whatever the organism studied; row order is not kept.

Column: mmc3.xlsx-Sheet1-gene
Genes (929): ABCA2 ACOT7 ACP5 ADAM19 ADAR ADAT2 ADCY3 ADD1 ADD3 ADGRG1 ADGRG5 ADH5 ADRB2 AFAP1L2 AGFG1 AGTPBP1 AHI1 AHNAK AIFM3 AKAP12 AKAP5 AKNA ALDH3A2 ALKBH7 ALOX5AP ANKH ANKRD35 ANO1 ANXA1 AOAH AP5M1 APOBEC3B APOBEC3C APP ARHGAP11A ARHGAP23 ARHGEF1 ARHGEF2 ARHGEF35 ARL3 ARMCX6 ARTN ASB2 ASF1B ASPM ATAD2 ATF3 ATG10 ATG12 ATG3 ATG4A ATG4B ATG4C ATG4D ATG5 ATG7 ATP1B3 ATP8B4 AURKA AURKB AVPR1A AXL BAK1 BARD1 BATF BAX BCAP31 BCAT1 BCL10 BCL2A1 BCL2L1 BCL2L10 BCL2L11 BCL2L2 BCL6 BECN1 BECN2 BEST1 BEX2 BGN BID BIK BIRC2 BIRC3 BIRC5 BLOC1S1 BMERB1 BMF BMP2 BNIP3 BNIP3L BOK BRCA1 BST2 BTG1 BTG2 BTG3 BUB1 BUB1B C1orf35 C3AR1 CAMK1 CARD16 CASP1 CASP2 CASP3 CASP4 CASP5 CASP6 CASP7 CASP8 CASP9 CAV1 CCDC141 CCL2 CCL3 CCL4 CCL5 CCN6 CCNA1 CCNA2 CCNB2 CCND1 CCND2 CCNF CCNH CCR1 CCR5 CCR7 CCR8 CD14 CD2 CD200 CD200R1 CD27 CD28 CD38 CD3D CD3E CD4 CD44 CD5 CD55 CD69 CD70 CD72 CD79B CD82 CD8A CDC20 CDC25B CDC45 CDC6 CDCA2 CDCA5 CDCA7L CDCA8 CDK1 CDK2 CDK5 CDK7 CDKN1A CDKN1B CDKN2A CDKN2C CDKN2D CDKN3 CDT1 CDYL2 CEMIP2 CENPA CENPE CENPF CENPH CENPK CENPM CENPN CENPQ CENPU CENPW CEP152 CEP55 CERS6 CETN2 CFLAR CHAF1A CHMP2A CHMP2B CHMP3 CHMP4A CHMP4B CHMP4C CHMP6 CHMP7 CHN1 CHST12 CIITA CKAP2L CKS1B CLSPN CLU CNTNAP2 COPRS CORO1B COX4I1 CPNE2 CREBBP CRIM1 CRIP1 CRTAM CSF3 CSGALNACT1 CTH CTLA4 CTNNB1 CTSC CUL4A CUL4B CXCL10 CXCL13 CXCL16 CXCL9 CXCR6 CYCS CYGB CYLD DAP DAP3 DAPK2 DARS2 DCN DDB1 DDB2 DDIT3 DEPDC1B DFFA DHCR7 DHFR DIABLO DKK3 DLGAP5 DLK2 DLL1 DNAJA1 DNAJC3 DNM1L DNMT3A DNPH1 DPYD DPYSL3 DSN1 DTL DUSP16 DUSP4 DUSP6 DUSP8 DYNC2I2 E2F1 EBP ECT2 EGR1 EGR2 EGR3 EIF3I EIF3L EIF4B ELANE ELL2 EMD EMP1 EMX1 ENC1 ENO2 ENTPD1 ENTPD3 ERAP2 ERBB2 ERBB3 ERCC1 ERCC2 ERCC3 ERCC4 ERCC5 ERCC6 ERCC8 EREG ERI1 ERN1 ETF1 ETV1 ETV2 ETV3 ETV7 EXO1 EXOSC9 EZH2 F2 F2R F2RL1 FABP5 FADD FAM111B FAM177A1 FAM3C FANCG FANCI FANCL FAS FASLG FBN2 FBXO2 FBXO5 FCGR3A FCMR FCRL6 FDFT1 FDXR FEN1 FERMT1 FEZ1 FGFBP1 FGFBP2 FKBP11 FKBP1A FKBP5 FLOT1 FOS FOSB FOXA2 FOXP3 FSD1 FST FTH1 FUT8 FXYD5 FZD9 GABARAP GABARAPL1 GABARAPL2 GADD45A GADD45B GADD45G GALNT1 GALNT2 GBP5 GCH1 GEM GGCT GGH GINS2 GJA1 GLDC GLUL GNA15 GNLY GOLIM4 GPD2 GPR132 GPR137B GPR183 GPR25 GPR35 GPX1 GPX3 GPX4 GRAMD2B GSDMD GSDME GSN GSR GSTM1 GSTT1 GTF2H1 GTF2H2 GTF2H3 GTF2H4 GTF2H5 GTSE1 GUCY2D GZMB GZMK H1-0 H1-2 H1-3 H1-4 H1-5 H2AC14 H2AC18 H2AC19 H2AC20 H2AC8 H2BC21 H4C3 HAS3 HASPIN HAVCR2 HCAR1 HDIP1 HEBP2 HELLS HGF HIVEP1 HJURP HLA-DMA HLA-DMB HLA-DOA HLA-DOB HLA-DQA2 HLA-DRA HLA-DRB1 HLA-DRB5 HLA-E HMGA2 HMGB1 HMGB2 HMOX1 HS3ST2 HSPB1 HTRA1 ICAM3 ICOS IDO1 IER2 IER3 IFI16 IFI27 IFI27L1 IFI44 IFI44L IFI6 IFIT2 IFIT3 IFITM3 IFNA1 IFNA10 IFNA13 IFNA14 IFNA16 IFNA17 IFNA2 IFNA21 IFNA4 IFNA5 IFNA6 IFNA7 IFNA8 IFNB1 IFNG IFNGR1 IGF2R IGFBP4 IGFBP6 IGFBP7 IGFL1 IGFLR1 IL10 IL13RA2 IL16 IL18 IL1A IL1B IL1R2 IL24 IL2RA IL2RG IL32 IL6 IL7R INPP1 INPP5F INS IPMK IRF1 IRF2 IRF3 IRF6 IRF7 IRF9 ISG15 ISG20 ITGAE ITPK1 JAG1 JAKMIP1 JUN JUNB KCNA3 KCNK5 KCNN4 KCTD12 KIF11 KIF15 KIF20B KIF23 KIF2C KIFC1 KIR2DL4 KLF2 KLHL2 KLRB1 KLRG1 KRT14 KRT18 KRT5 KRT6A KRT6B KRT6C KRT86 LAG3 LAMA3 LAYN LDHA LDLRAD4 LEF1 LGALS3 LIG1 LIMA1 LIMS1 LMCD1 LMNA LPAR1 LPAR6 LRIG1 LRRN3 LSR LTB LUM LXN LY6E LY96 LYAR MACIR MAD2L1 MADD MAFF MAGEH1 MAMDC2 MAOA MAP3K5 MAST4 MATK MBP MCL1 MCM2 MCM3 MCM4 MCM5 MCM7 MCUB MELK MGMT MIDN MINPP1 MIS18A MKI67 MLH1 MLH3 MLKL MMP1 MMP10 MMP2 MNAT1 MPST MSH2 MSH3 MSH6 MT1F MT3 MTAP MTCH1 MTHFD1 MTMR8 MX1 MXI1 MYADM MYBL2 MYC MYL6B MYO7A MZT2B NAALADL1 NAB1 NBL1 NCAPG NCAPG2 NCAPH NCR1 NDC80 NDFIP2 NDUFA7 NEDD9 NEFH NFIL3 NIBAN1 NINJ2 NIPAL4 NKG7 NPDC1 NRG1 NRM NSD2 NTHL1 NTM NUDT1 NUF2 NUSAP1 NXN OAS1 OAZ1 OGG1 ORC6 P2RY8 PAK1 PAM PARD6G PARK7 PASK PATL2 PBXIP1 PCED1B PCLAF PCNA PDCD1 PDCD4 PDGFRB PDLIM4 PDLIM7 PEA15 PELI1 PGAM5 PHGDH PHLDA1 PHTF2 PIK3C3 PIK3R1 PIK3R4 PIM2 PKIA PKMYT1 PKP1 PLAT PLAU PLAUR PLCB2 PLCH2 PLEK PLK1 PLK3 PLK4 PLPP1 PLPPR4 PMAIP1 PMS2 POLA2 POLD1 POLD2 POLD3 POLD4 POLE POLE2 POLE3 POLE4 POLR1E PON2 PPIF PPP2R5B PPP3R1 PPT1 PRC1 PRDM1 PRF1 PRKAA1 PRKAA2 PRKAR1B PRKX PRR7 PRSS23 PRSS3 PSEN1 PSEN2 PTGER2 PTK2 PTMS PTTG1 PWP2 PXMP2 PYGL RAB27A RAB38 RAB3GAP1 RACGAP1 RAD23A RAD23B RAD51 RAD51AP1 RAD54L RAP2B RARA RASA3 RASGEF1A RBCK1 RBM3 RBPJ RBX1 RDH10 REC8 RELA RETSAT RFC1 RFC2 RFC3 RFC4 RFC5 RFTN1 RFX7 RGS1 RGS2 RHNO1 RHOB RHOT2 RIPK1 RIPK3 RIPOR2 RMI2 RNASEH2A RNASEL RNF19A ROCK1 RORA RPA1 RPA2 RPA3 RPA4 RRM2 RTKN2 RTTN RUNX2 RUNX3 S100A4 S100A6 S100PBP SAC3D1 SARDH SAT1 SATB1 SC5D SCCPDH SELL SEMA4A SERP2 SERPINB1 SERPINB2 SERTAD1 SGPP2 SH2B3 SH2D1A SHCBP1 SHMT2 SIRPG SKA2 SKA3 SKIL SLA SLAMF1 SLC1A4 SLC20A1 SLC25A35 SLC25A4 SLC27A2 SLC29A1 SLC2A3 SLC2A6 SLC2A8 SLC35E3 SLC35G2 SLF1 SLFN11 SMAD7 SMC2 SMC4 SMIM11 SMIM43 SNAI2 SNAP47 SNCA SNX9 SOCS3 SOD1 SOD2 SOX4 SOX7 SPAG5 SPARC SPATA2 SPATS2L SPC25 SPHK1 SPOCK2 SPON2 SPRY1 SPTAN1 SQLE SQSTM1 SRPX SRSF2 SSBP1 STAM STAMBP STAT1 STAT4 STK38 STMN1 SYNGR2 SYNGR3 SYPL1 TAGAP TAGLN3 TAP1 TBC1D4 TC2N TCEAL9 TCF19 TES TFPI2 TGFB1 TGFB2 TGFBR3 THADA THBS1 TIAM1 TICAM1 TICAM2 TIGIT TIMD4 TIMELESS TIMP1 TIMP2 TIMP3 TIPARP TK1 TLR3 TLR4 TMBIM6 TMEM106B TMEM106C TMEM123 TMEM14C TMEM9B TMPO TNF TNFRSF12A TNFRSF18 TNFRSF19 TNFRSF1B TNFRSF4 TNFRSF6B TNFRSF9 TNFSF10 TNFSF14 TNFSF4 TNIP3 TNS3 TOP2A TOX TOX2 TP53 TP63 TPX2 TRAF2 TRPM7 TSC22D1 TSC22D2 TSC22D3 TSPAN17 TSPAN5 TSPO TTC24 TTYH3 TUBA4A TUBB TUBB4B TUBB6 TXNIP TYMS TYROBP UAP1L1 UBE2C UBE2T UCN UCP2 UGP2 UHRF1 ULK1 ULK2 UQCRC1 UQCRH USP18 UTS2 VCAM1 VDAC2 VDR WARS1 WDR76 WEE1 WHAMM WHRN WNT7A XBP1 XCL2 XIAP XPA XPC XRN2 YBX3 YEATS4 YPEL2 YPEL5 ZBED2 ZBTB32 ZC3H7A ZFP36 ZHX2 ZNF276 ZNF282 ZNF331 ZNF367 ZNF79 ZNRF1 ZWINT
